Paper: PMC5995176
Source: Rummagene, which extracts columns of genes from supplementary tables. Genes are given as human symbols even where the study used another organism, and not in the table's order.

Column: oncotarget-09-26431.nxml--Gene
Caption: Predictably, the most abundant human-derived protein species detected exclusively in 2D-grown A549 cells (e.g., NTRK**3**)  Top 10 most abundant human-derived proteins detected solely in 2D-grown A549 cellsNTRK3NRCAMSLC39A6PTPRFCTSCASAH1CELSR1EPHA2CD59CTSV
Genes (10): CTSC, NRCAM, EPHA2, CD59, PTPRF, ASAH1, CTSV, NTRK3, SLC39A6, CELSR1

Column: oncotarget-09-26431-s009.xlsx-Table_S8_A-B-Unnamed_9
Caption: to tumor stroma along with a total of 118 proteins unique to tumor parenchyma (**Supplementary Table 8A-8B**)
Genes (38): PECAM1, NRP1, RHAG, PROM1, GP9, SIGLEC5, ENPP3, CD14, ITGB2, CD180, CD48, CD276, CD74, CD34, CD22, ICAM2, MRC2, SIGLEC1, LIFR, CD38, CD19, THY1, VCAM1, MUC1, ATP1B3, F11R, ENPEP, MCAM, TLR9, CD24, BST2, DPP4, MME, LAMP3, CDH5, ENTPD1, CSF2RA, PDCD1LG2

Column: oncotarget-09-26431-s009.xlsx-Table_S8_A-B-Unnamed_13
Caption: to tumor stroma along with a total of 118 proteins unique to tumor parenchyma (**Supplementary Table 8A-8B**)
Genes (116): ST3GAL4, MPZL2, MUC5B, CD63, SLC7A1, PLOD1, MUC12, ITGB5, PLPP2, ADGRG6, FAF2, FKBP10, FGFR4, NOMO3, TCN1, ERBB2, SMPDL3B, ABCC3, VNN1, CEACAM7, RRBP1, FAT1, RFNG, SLC1A5, TMEM43, HGSNAT, CEACAM6, PTPRH, LRRC8A, FCGR3B, BTN2A1, CDH17, BTN3A2, CERS2, BSG, CD109, UGT1A9, POFUT2, HLA-A, MPZL1, SLC12A2, ST6GALNAC1, A4GALT, GPR107, TIMP1, PTPRN2, HLA-B, KIAA0319, COBLL1, TSPAN3, ST6GAL1, FLRT3, MGAT4B, CREG1, ABCC2, TMEM181, CD58, AGTR1, FAM174A, IGSF3, TPP1, CHST7, ADCY9, GALNT5, TM4SF20, SEL1L3, TTYH3, HMCN2, MUC13, SCN7A, SLC29A2, IFNGR1, SERPINA1, SIRPB1, TSPAN1, LRG1, EGFR, CEACAM18, ANGPT1, ABCA8, SMOC1, FAM171A1, GLB1, MUC5AC, PRSS23, SLC4A7, UGGT1, GLT8D1, IRX5, SMO, FCGBP, CD44, AGRN, LTBR, PKD2, TMEM184A, SPPL2B, BCAM, PON2, KCNK6, GGT1, SPINT2, PVR, GUSB, SMC5, SLC38A9, SLC15A4, PACC1, MGAT2, ASPH, SLC22A4, CEACAM5, DSG2, ATP6V0A2, C1GALT1C1, SUSD2

Column: oncotarget-09-26431-s009.xlsx-Table_S8_A-B-Unnamed_20
Caption: to tumor stroma along with a total of 118 proteins unique to tumor parenchyma (**Supplementary Table 8A-8B**)
Genes (15): CD109, CEACAM5, FCGR3B, SIRPB1, IFNGR1, CEACAM6, CD63, FGFR4, BCAM, CD58, CD44, PVR, GGT1, BSG, ERBB2

Column: oncotarget-09-26431-s007.xlsx-Table_S6_A-B-Unnamed_16
Caption: least a single N-glycosylated peptide in a protein- and species-specific manner (Supplementary Figure 2, **Supplementary Table 6A**)
Genes (331): CEACAM5, FAT1, ABCC2, BSG, CTSL, SIRPB1, ST6GALNAC1, PLD4, GUSB, AGTR1, CEACAM18, GPR107, MUC13, NCSTN, BGN, RFNG, SEL1L3, HYOU1, SGCE, COLEC12, MGAT2, FCGBP, UGGT1, PPIB, PON3, LRRC8A, PLPP2, SORL1, SLC2A8, LAMA4, NPTN, NTRK2, GOLM1, GLG1, PON2, SLC12A2, FAM174B, STIMATE, AQP1, TPBG, HLA-A, AXL, FLRT3, FCGR3B, EMILIN2, LAMA5, P2RX4, SLC7A2, ITGA2, TOR1AIP2, IL6ST, ST8SIA4, GALNT10, TIMP1, SLC1A5, SPPL2A, COL12A1, L1CAM, SLC15A4, FKBP10, EGFR, ADGRG1, MUC5AC, BTD, CNTN1, COL6A2, TOR4A, TMEM184A, NT5E, SSR2, ANO6, SLC29A1, PCYOX1, ITGA8, PLXNB2, CDH17, SLC9A7, SEL1L, TMEM43, TMEM106B, NUP210, ALCAM, MUC5B, SLC11A2, MPZL2, ABCC1, UGT1A9, SMPDL3B, GOLM2, MSR1, ITGA5, B4GALT5, NDST2, OLFML3, SLC22A4, TM9SF3, ADCY9, POGLUT1, BPNT2, SGCB, HGSNAT, LMAN2L, PIGR, PTPRH, OSMR, EMC1, CPM, ADAM10, PRNP, FGFR1, NOMO3, ABCC3, PTGFRN, IGF2R, MSLN, SMO, IKBIP, VTN, FGFR4, CEACAM7, CD36, PTPRN2, FN1, ATP6V0A2, NECTIN1, GLB1, CLDND1, SLC38A9, LAMB2, PDGFRA, ENPP1, TFPI, GALNT1, CDH13, SLC2A1, LNPEP, CHST7, LTBP1, C1GALT1C1, GAA, ICAM1, IGSF3, ERBB2, SORT1, SPPL2B, TSPAN1, ST6GAL1, SLC9D1, F3, GALNT18, SLC7A1, IGFBP3, GGT1, CD82, HMCN2, PVR, CD63, TGFB1, CPD, CREG1, B3GALNT1, ADGRG6, TCN1, BCAM, ST3GAL1, LMBRD1, FKRP, LTBR, B3GNT2, ANTXR1, SERPINA1, ACP2, SORCS2, APMAP, LAMP2, SMOC1, MPZL1, ATG9A, TFRC, SUSD2, CLU, FAM234A, BMP1, BTN3A2, ADAMTSL4, CD44, ATL3, COBLL1, IGF1R, HSPG2, TSPAN3, RNF13, LAMC1, SLC4A7, ITGA3, MUC12, TMEM248, PON1, TMEM181, SLC12A9, ECE1, GALNT5, ITGA1, CERS2, NAGA, NCEH1, CP, SCARA5, LGALS3BP, MAN2A2, ST3GAL2, PIGN, AGRN, LAMP1, PLD3, MGAT5, NDST1, PKD2, S1PR1, FBN1, SCN7A, GLT8D1, SEZ6L2, PLOD1, KCNK6, ITGB5, CEMIP2, RRBP1, TMEM87A, ATP1B1, SLC46A1, LRG1, LRP1, GNS, TSPAN6, CD58, SYPL1, ITGA6, FAF2, GNPTAB, CD47, CADM1, CTSD, TM4SF20, PACC1, SPINT2, B3GALT6, MFAP4, SLC39A14, TXNDC15, ABCA2, ASPH, TSPAN8, EPHB2, FAM171A1, IRX5, PGAP4, ABCA8, ANGPT1, APOH, FAM174A, CHST11, NRP2, CANT1, BTN2A1, TPP1, VNN1, HLA-B, MAN2A1, EDEM3, PRSS23, ATRN, NCAM1, GXYLT1, THBS1, FAM20C, THBD, PTPRJ, CD109, CLPTM1, CEACAM6, HSPA13, SCARB2, SLC1A4, ACE, ATP6AP1, FMOD, M6PR, SERPIND1, EXTL3, STT3B, ITGB1, EEF1A1, NPC1, P4HA1, SMC5, STIM1, JCHAIN, A4GALT, CSGALNACT1, SLC12A6, KIAA0319, LMAN2, IFNGR1, SLC29A2, SLC44A2, CHST14, SLC6A14, SUN2, TTYH3, ST3GAL4, TM9SF1, SLC3A2, ITGAV, PLOD2, ERLIN2, ANPEP, LAMB1, MGAT4B, LUM, SSR1, POFUT2, CACNA2D1, CD68, KIRREL1, ITGB4, HS2ST1, AOC3, TMEM245, CEACAM1, DSG2

Column: oncotarget-09-26431-s006.xlsx-Tables_S5_A-B-Unnamed_13
Caption: human N-glycosylated proteins were identified in normal mouse tissue and 2D-grown A549 cells, respectively (**Supplementary Table 5A-5B**)
Genes (364): EPHB2, SLC2A1, CD44, THBD, NCSTN, SGSH, CD109, SLC15A4, ST3GAL2, SLC22A4, LTBR, TM2D1, SEMA4D, RTN4R, CTSC, LMBRD1, TSPAN13, TMTC3, MAN2A2, SYPL1, FGG, TMX3, GAA, GLMP, VSIG10L, GGH, CNNM4, ATP6AP1, P4HA1, CTSA, IL6ST, SPPL2A, CHST7, ARSL, TMEM132A, ERO1B, CD276, LDLR, ITGB5, SLC29A1, PIEZO1, NPTX1, NUP210, CD63, MELTF, FSTL1, MDGA1, ST3GAL5, FAM234B, OSMR, NDST2, SGCE, ABCC1, LRRC8A, TSPAN15, TSPAN6, HLA-A, ALCAM, SEL1L3, PCYOX1, M6PR, ECE1, CLN5, AMIGO2, CRLF1, CPM, GBA1, FAM234A, IKBIP, GGT1, GLG1, PPT1, NAAA, ABCC2, NAGLU, ITGB4, CD59, SSR1, PPIB, CDH2, INSR, FGB, ADGRG1, NDST1, CD274, CD70, TM9SF3, SLC7A1, CELSR2, TPP1, THSD7A, GALNT10, SERPINH1, GPR107, NT5E, NPC1, ASAH1, NECTIN1, PTGFRN, MICA, TMEM87A, LAMA5, SCARB2, GOLM1, LAMP1, CADM4, EDEM3, ITGB1, TPBG, DCBLD1, PLOD1, SLC12A9, ATG9A, SLC46A1, JAG1, CADM1, RPN1, HEXA, LRP1, F11R, SLC39A14, TMEM63B, CHST10, STT3B, CSGALNACT1, CNTN1, SLC36A4, SERPINE2, PRCP, CHST11, LINGO1, B4GALT5, CELSR1, MRC2, HSPA13, P2RX4, ITGA3, SLC7A2, EEF1A1, PSAP, ADGRG6, SIRPB1, CD58, ITGA2, EXT2, ABCA2, APMAP, CTSD, SGCB, UGT1A9, PLA2G15, NRP2, ELFN2, GGCX, BMP1, GFRA1, ACP2, CD47, PCDHGB4, PTPRM, NRCAM, MPZL1, LNPEP, BTN2A1, CTSF, FAM171A1, PTPRJ, CDCP1, SLC9A7, PCDH9, LGALS3BP, HSP90B1, FKRP, MGAT4B, IGSF3, NTRK3, TMEM245, CEACAM1, PLD3, HYOU1, CREG1, EPHA2, MEGF8, PTK7, CACNA2D1, ERLIN1, AXL, CTSV, MGAT5B, SUN1, CEACAM6, ARSB, SLC9D1, SEMA4B, ADAM15, TM9SF1, GXYLT1, TMEM259, CPD, POMT2, PRSS23, CLPTM1L, ANO6, GLB1, NEO1, TRAM1, THBS1, CLU, SORT1, MUC13, CDH4, SLC1A5, TIMP1, PVR, CNTNAP1, ANTXR1, UGGT1, ATP6V0A2, ITGAV, TMEM43, HGSNAT, POGLUT2, ITPRIP, CTSL, SUSD2, DSG2, SLC4A7, EGFR, RNF13, SLC39A6, SCARB1, TMEM179B, TFRC, PCLAF, PLXNB2, FAT1, GALNT13, PTTG1IP, COL7A1, HNRNPU, ITGA1, SSR2, PLXNA1, TGFB1, ERBB2, ASPH, SPINT2, SEZ6L2, EMB, PIGN, TPD52L2, DAG1, CLDND1, GLT8D1, BSG, FAM174A, AGRN, F3, GABRB3, FCGRT, SLC12A6, TXNDC15, F2R, TOR4A, FGFR4, LAMP2, ATRAID, KIRREL1, LAMC1, ATRN, SLC1A4, GUSB, TMEM106B, NRP1, PCDHA12, RELL1, FKBP10, IGF1R, LIPA, IGF2R, PON2, BST2, FGFR1, SLC22A3, SEMA3C, GALNT1, RFNG, LAMB1, FN1, SCARA5, STIM1, NPTN, GNPTAB, COLGALT1, ADCY9, TMEM181, FLRT2, OGFOD3, PTPRK, ITGA6, GNS, LRP4, GOLM2, SCAP, TTC17, MAP4, CD55, TTYH3, LSAMP, VSIG10, NOMO3, FAM20C, POGLUT1, SLIT3, FKBP9, PTPRF, PKD2, DNASE2, SEL1L, BCAM, SLC11A2, YIPF3, ICAM1, CEMIP2, ITGA5, SLC12A2, NCEH1, MAN2B1, EMC1, SLC3A2, PLXNB1, PACC1, SGCD, TSPAN3, IGSF8, GLA, PLPP2, PLBD2, BPNT2, IL13RA1, PRNP, BTD, PTPRS, CASD1, A4GALT, KIAA0319, L1CAM, TOR1AIP2, VCAN, MGAT2, ATP1B1, ITFG1, PICALM, SUN2, MAN2A1, SLC29A2, ADAM10, HS2ST1, ANPEP, CLPTM1, SRC, CHST3, PLOD2, PROCR

Column: oncotarget-09-26431-s008.xlsx-Table_S7_A-B-Unnamed_11
Caption: 366 proteins (96.17%) detected in 2D-grown A549 human lung adenocarcinoma cells (Supplementary Figure 2, **Supplementary Table 7A-7B**)
Genes (350): POMT2, TPBG, ITGA2, UGGT1, MAN2A2, GNPTAB, CD63, SIRPB1, CPD, FAM171A1, PTPRM, PIEZO1, F3, PTGFRN, AMIGO2, LRRC8A, ERBB2, DCBLD1, PON2, EEF1A1, PRCP, SRC, SUN2, HSP90B1, HSPA13, SLC1A4, LINGO1, INSR, SERPINH1, SLC29A2, MDGA1, NAAA, MEGF8, SLC39A14, FKBP10, A4GALT, ADGRG1, ELFN2, TOR4A, NRP1, CLPTM1, CDH4, POGLUT2, PLPP2, FAM234B, PRNP, CDH2, GLG1, LAMB1, CD70, ANO6, CNNM4, HS2ST1, ABCA2, SPINT2, THBS1, THSD7A, SORT1, TSPAN15, GALNT1, CPM, LRP1, SLC4A7, COLGALT1, ITGA1, NT5E, CLU, TM9SF1, KIRREL1, POGLUT1, F11R, NPC1, IGF1R, ITGA6, GNS, ASPH, TPD52L2, SLC7A2, CD109, BST2, ATRAID, GFRA1, CACNA2D1, PCYOX1, PIGN, PCDHGB4, BTN2A1, ATG9A, ATRN, TM9SF3, VSIG10L, GABRB3, LSAMP, SLC9D1, MICA, LNPEP, SLIT3, SLC36A4, LRP4, PTPRS, FAT1, SEZ6L2, NTRK3, SSR2, CHST11, P4HA1, CTSD, CEMIP2, AGRN, PICALM, CD58, GLB1, MAN2A1, HNRNPU, SLC7A1, SLC12A2, ADGRG6, SLC1A5, TFRC, TMEM181, ITGB5, SSR1, SEL1L, DSG2, FLRT2, UGT1A9, GBA1, FAM234A, ARSL, TSPAN13, RNF13, PLBD2, BSG, ASAH1, TMTC3, F2R, RELL1, TMEM259, CELSR2, PVR, GLT8D1, FN1, CLDND1, SEMA4B, PLXNB1, TSPAN6, B4GALT5, NAGLU, ICAM1, CEACAM6, PTPRK, FKRP, SLC3A2, ANPEP, APMAP, NEO1, ADCY9, SUN1, GALNT10, GLMP, CLN5, ACP2, ATP6AP1, HGSNAT, CREG1, SLC46A1, PKD2, EPHB2, CD274, LAMC1, SGSH, EGFR, IGSF3, KIAA0319, ITFG1, SLC22A4, MELTF, CTSV, FKBP9, CNTN1, MAN2B1, CD44, PPIB, PTPRJ, ITGB4, EXT2, SGCD, LMBRD1, PCDH9, NUP210, TM2D1, BCAM, ITGB1, BTD, PLD3, CTSA, CEACAM1, MGAT4B, NECTIN1, SLC22A3, SCARB1, IKBIP, SLC11A2, CADM1, SGCB, CRLF1, VCAN, CTSL, SLC12A6, EMB, SCARA5, PLOD1, NOMO3, SERPINE2, PCLAF, SEMA4D, SPPL2A, PLXNA1, TMEM43, STIM1, STT3B, HYOU1, ST3GAL2, NPTN, ALCAM, ANTXR1, CNTNAP1, CELSR1, CLPTM1L, PLA2G15, BMP1, VSIG10, SGCE, SLC12A9, MAP4, RFNG, OSMR, TPP1, NPTX1, NCSTN, ABCC1, FAM174A, JAG1, DAG1, MGAT2, TRAM1, P2RX4, TMX3, GOLM2, MUC13, DNASE2, TIMP1, FSTL1, NRCAM, LTBR, SCAP, ITPRIP, PRSS23, L1CAM, RPN1, ATP6V0A2, FGFR1, LAMA5, TXNDC15, CD47, TMEM106B, SEL1L3, EMC1, ERO1B, PPT1, SLC2A1, GXYLT1, EDEM3, GGT1, LAMP2, CD276, ADAM10, SEMA3C, CTSF, PLXNB2, IGSF8, IGF2R, FCGRT, EPHA2, SCARB2, BPNT2, RTN4R, CDCP1, GPR107, TMEM245, GAA, ATP1B1, TMEM63B, SLC29A1, MGAT5B, M6PR, NRP2, FAM20C, ITGA5, PTK7, GGCX, GGH, PACC1, CD59, CADM4, SUSD2, CSGALNACT1, CTSC, LDLR, GOLM1, SLC15A4, SLC39A6, AXL, TOR1AIP2, ABCC2, TSPAN3, NCEH1, CASD1, NDST2, MPZL1, LAMP1, IL13RA1, PLOD2, COL7A1, PSAP, PTPRF, HLA-A, IL6ST, ERLIN1, NDST1, TGFB1, CHST10, YIPF3, CHST7, TTC17, MRC2, PCDHA12, TMEM87A, TMEM179B, SLC9A7, ECE1, FGFR4, GUSB, TTYH3, ARSB, THBD, ITGA3, TMEM132A, ITGAV, LGALS3BP

Column: oncotarget-09-26431-s005.xlsx-Table_S4_A-B-Unnamed_13
Caption: Finally, the TCSG analysis resulted in a total of 438 mouse-stromal (**Supplementary Table 4A**)
Genes (344): CERS2, CDH13, CP, STIMATE, LAMC1, CREG1, HS2ST1, CANT1, GGT1, IGSF3, AGRN, ITGB5, ANPEP, ADAMTSL4, LRG1, SLC7A1, MPZL1, LAMA4, IRX5, SLC2A8, SYPL1, FKRP, ATP6V0A2, BTD, LTBP1, SPPL2B, IFNGR1, SLC9A7, TM9SF3, MUC13, GNS, ABCC2, ADGRG6, CNTN1, EXTL3, MUC12, SLC12A2, ICAM1, CADM3, FCGR3B, CD44, VTN, SLC12A9, GXYLT1, EEF1A1, CHST3, MSLN, GALNT1, ANTXR1, PLOD2, CD68, NCAM1, TMEM43, EDEM3, ITGA8, KCNK6, BGN, CEACAM7, SEL1L3, ACP2, ST3GAL2, B4GALT5, PLD4, PDGFRA, NECTIN1, LAMA5, MAN2A1, MUC5B, FCGBP, TMEM248, SGCB, SORCS2, IL6ST, LMBRD1, A4GALT, JCHAIN, CSGALNACT1, HLA-A, RRBP1, L1CAM, FGFR1, PRNP, LMAN2L, MGAT2, ITGB4, SLC29A1, ENPP1, PACC1, TM4SF20, LRP1, SPPL2A, HYOU1, PKD2, CD36, FAM20C, SCN7A, SLC6A14, APMAP, TCN1, NUP210, FAF2, TIMP1, M6PR, NPC1, TPP1, PROCR, TMEM184A, THBD, FKBP10, F3, ITGA3, RFNG, FLRT3, CD58, AOC3, SLC11A2, NDST1, UGGT1, SLC7A2, TFPI, AGTR1, PTGFRN, FN1, SMPDL3B, PLOD1, OLFML3, SSR1, ABCA8, SGCE, ALCAM, VNN1, HGSNAT, FBN1, TXNDC15, CD63, PLD3, SLC15A4, CHST14, GLB1, TMEM245, CLPTM1, CPM, NAGA, EGFR, LGALS3BP, ATP6AP1, S1PR1, SMO, ABCC3, SPINT2, FMOD, TM9SF1, ST6GAL1, SLC9D1, LAMP1, PON1, BTN2A1, BSG, PIGN, ANGPT1, CADM1, CACNA2D1, POGLUT1, GPR107, GALNT18, SLC4A7, TFRC, MPZL2, CEACAM1, SUSD2, CLPTM1L, ERLIN2, MAN2A2, COBLL1, RNF13, ST6GALNAC1, SEZ6L2, LAMP2, NPR3, COLEC12, TOR4A, ATRN, FAM174A, BCAM, GUSB, SLC46A1, KIAA0319, IGFBP3, ACE, IGF1R, ITGA2, POFUT2, B3GALT6, ITGAV, BPNT2, PTPRJ, SERPIND1, ERBB2, BTN3A2, ASPH, CD109, TMEM87A, CD40, LTBR, COL12A1, HMCN2, ANO6, NOMO3, ITGA6, APOH, TMEM106B, ITGA5, KIRREL1, NCEH1, GOLM2, CEACAM18, FAT1, TOR1AIP2, IGF2R, THBS1, EMC1, FGG, LUM, SLC22A4, SIRPB1, FGA, GALNT5, AQP1, GLG1, SERPINA1, CLU, ADAM10, FAM171A1, DSG2, CEMIP2, SLC39A14, SCARB2, MSR1, IKBIP, ITGA1, CTSL, EMILIN2, CD276, FAM174B, PCYOX1, PON2, SLC44A2, PON3, ECE1, CEACAM5, SLC3A2, CHST7, ST3GAL1, ABCA1, PVR, ABCA2, SMOC1, SSR2, ST8SIA4, EPHB2, OSMR, CHST11, LIPA, UGT1A9, BMP1, GLT8D1, PTPRH, FGFR4, SLC38A9, CD82, SLC2A1, GNPTAB, FGB, ITGB1, ST3GAL4, ATL3, P4HA1, TSPAN3, HLA-B, FAM234A, SMC5, ADCY9, SORT1, TTYH3, GOLM1, TSPAN6, ATP1B1, NDST2, B3GNT2, P2RX4, PTPRN2, PGAP4, PPIB, SLC29A2, NRP2, TPBG, NCSTN, ABCC1, PIGR, MGAT5, TMEM181, C1GALT1C1, MGAT4B, CEACAM6, PLPP2, SLC1A4, STT3B, NTRK2, SEL1L, TSPAN8, NT5E, SLC1A5, CDH17, HSPG2, MFAP4, STIM1, B3GALNT1, AXL, TGFB1, LMAN2, LAMB1, PLXNB2, LRRC8A, NPTN, CTSD, MUC5AC, LAMB2, SORL1, ITGA7, COL6A2, SCARA5, GALNT10, ATG9A, CLDND1, LNPEP, TSPAN1, SUN2, HSPA13, SLC12A6, GAA, PRSS23, ADGRG1, CD47, CPD

Column: oncotarget-09-26431-s010.xlsx-Table_S9_A-D-Unnamed_11
Caption: a better understanding of the biology of 2D-grown A549 cells or normal lung tissue (**Supplementary Table 9A-9D**)
Genes (46): PTPRN2, FCGR3B, SMPDL3B, CEACAM18, AGTR1, HMCN2, FLRT3, TM4SF20, ABCA8, VNN1, RRBP1, ST6GALNAC1, MPZL2, FCGBP, HLA-B, ST6GAL1, CEACAM5, GALNT5, MUC5B, SPPL2B, BTN3A2, CDH17, MUC5AC, CEACAM7, ABCC3, SMO, C1GALT1C1, TSPAN1, SCN7A, IRX5, POFUT2, TCN1, LRG1, KCNK6, SLC38A9, COBLL1, ST3GAL4, SMC5, TMEM184A, FAF2, PTPRH, SMOC1, SERPINA1, IFNGR1, CERS2, MUC12

Column: oncotarget-09-26431-s010.xlsx-Table_S9_A-D-Unnamed_20
Caption: a better understanding of the biology of 2D-grown A549 cells or normal lung tissue (**Supplementary Table 9A-9D**)
Genes (97): POGLUT2, TMEM132A, FLRT2, RTN4R, PRCP, VSIG10L, FAM234B, SERPINE2, DCBLD1, CD70, EXT2, THSD7A, SGSH, LDLR, ELFN2, NAGLU, LINGO1, CLPTM1L, RELL1, TTC17, SEMA4B, NPTX1, SLC39A6, PTPRF, EPHA2, MGAT5B, TMTC3, FCGRT, CLN5, VSIG10, GGH, NRCAM, NAAA, CDH4, CNTNAP1, PTPRM, TRAM1, MICA, CDH2, SLIT3, ARSB, ATRAID, MEGF8, ASAH1, TMEM179B, DAG1, TSPAN15, CNNM4, ERLIN1, SLC22A3, ARSL, GFRA1, CTSF, CDCP1, MAN2B1, PICALM, IL13RA1, SRC, PCDHA12, PTPRS, GLMP, RPN1, COLGALT1, FSTL1, CELSR2, CD274, PCLAF, YIPF3, SEMA4D, CTSC, ITPRIP, FKBP9, DNASE2, AMIGO2, CADM4, SLC36A4, VCAN, NTRK3, TPD52L2, SCAP, SUN1, IGSF8, CELSR1, CHST10, GABRB3, MELTF, CD59, JAG1, PCDHGB4, CTSV, COL7A1, MDGA1, TSPAN13, PLBD2, PCDH9, MAP4, PTPRK
